Gene lists read by software from the paper's tables and supplementary files (Rummagene). Names were converted to human gene symbols, whatever the organism studied; row order is not kept.

Genes (35): ACAA1 ACAA2 ACACA ACLY ACOT11 ACOT7 ACOX1 ACOX3 ACSL1 ACSL3 ACSL5 ACSL6 BAAT ECH1 ECHDC2 ECHDC3 ECHS1 ELOVL1 ELOVL2 ELOVL4 ELOVL5 ELOVL6 FADS1 FADS2 FADS3 FASN HACD1 HACD2 HSD17B12 MCAT OLAH OXSM SCD SCD5 TECR
Column: mmc13.pdf-0-Gene_symbol

Genes (22): GBP2 HLA-A HLA-B HLA-E HLA-F HLA-G IFITM3 IFNA16 IFNAR1 IFNAR2 IFNB1 IRF4 IRF6 JAK1 MAVS MX1 MX2 NFKB1 NLRC5 OAS3 RELA STING1
Column: mmc13.pdf-2-Unnamed_0

Paper: PMC11061745
